Paper: PMC11063765
Gene lists read by software from the paper's tables and supplementary files (Rummagene). Names were converted to human gene symbols, whatever the organism studied; row order is not kept.

Column: cir-23-0722_figure_s1_supps1.pdf-0-Unnamed_0
Genes (10): B2M, EZR, ANXA1, CD81, DLG1, CTNNB1, CDC42, CDC37, CD47, FLOT2
